Source: Rummagene, which extracts columns of genes from supplementary tables. Genes are given as human symbols even where the study used another organism, and not in the table's order.

Genes (9): APOA4, BPI, CLEC3B, FGA, GPX3, HP, HPX, ITIH4, SERPIND1
Column: TVEQ_43_2164908.nxml--Unnamed_1
Caption: that eight master proteins were more abundant in the RP group. As shown in **Table 1**  The proteins with the different relative abundance (ratio between the amount in an individual sample and internal standard) in the cows with the retained placenta (RP; n = 9) and those with the physiological puerperium (PP; n = 6)GeneHPGPX3BPIITIH4IGHMFGAHPXCLEC3BSERPIND1APOA4

Paper: PMC9848263
